Paper: PMC10937392
Source: Rummagene, which extracts columns of genes from supplementary tables. Genes are given as human symbols even where the study used another organism, and not in the table's order.

Column: 41588_2024_1662_MOESM4_ESM.xlsx-Table_S6-Supplementary_Table_6_Genelist_of_marker_genes_of_snRNA-seq_cell_subpopulations
Genes (8): DCN, ITGBL1, LAMA2, PCDH7, PDGFRA, POSTN, SLC24A3, THBS2

Column: 41588_2024_1662_MOESM4_ESM.xlsx-Table_S6-Unnamed_1
Genes (6): ANO3, CD36, COL25A1, CPA6, GRIK3, IL1RAPL1

Column: 41588_2024_1662_MOESM4_ESM.xlsx-Table_S6-Unnamed_2
Genes (5): COL14A1, DYM, ELN, MYH11, NTRK3

Column: 41588_2024_1662_MOESM4_ESM.xlsx-Table_S6-Unnamed_4
Genes (5): COLEC12, FGF13, FOLR2, LILRB5, MRC1

Column: 41588_2024_1662_MOESM4_ESM.xlsx-Table_S6-Unnamed_6
Genes (14): ADGRL4, ANO2, EFNB2, ESM1, FLT1, PDGFD, PECAM1, PTPRB, QPCT, RAPGEF4, RASGRF2, RASGRP3, ST6GALNAC3, VWF

Column: 41588_2024_1662_MOESM4_ESM.xlsx-Table_S6-Unnamed_7
Genes (6): CD200R1, CXCL13, LAG3, TIGIT, TNFRSF9, TOX

Column: 41588_2024_1662_MOESM4_ESM.xlsx-Table_S6-Unnamed_9
Genes (5): ACKR1, ADAMTS18, FBLN2, RAB3C, SELP

Column: 41588_2024_1662_MOESM4_ESM.xlsx-Table_S6-Unnamed_10
Genes (6): BMX, FBLN5, GJA5, IL33, SEMA3G, TACR1

Column: 41588_2024_1662_MOESM4_ESM.xlsx-Table_S7-Unnamed_1
Genes (909): A2M, ACAP1, ACE, ACSL1, ACSL4, ACTA2, ACTB, ACTG2, ACTN1, ADAM15, ADAM28, ADAMTS1, ADAMTS4, ADCYAP1, ADD1, ADRB2, AEBP1, AIF1, AKNA, ALDH1A1, ALG13, ALOX5AP, ANGPTL4, ANKRD11, ANKRD28, ANO1, ANXA1, ANXA2, ANXA4, AP1S2, AP3M2, APOBEC3A, APOBEC3G, APOC1, APOE, APOLD1, APP, AQP9, AREG, ARGLU1, ARHGAP18, ARHGAP24, ARHGAP29, ARHGDIB, ARHGEF17, ARID3A, ARL15, ARL4A, ARL4C, ARL5B, ARPC1B, ARPC2, ARPC3, ARRDC3, ASPN, ATF5, ATP1B1, ATP1B3, ATP2B1, AXL, B3GNT7, BANK1, BATF, BBOX1, BCL11A, BCL11B, BGN, BID, BIN2, BIRC3, BLK, BMP2K, BMPR2, BNIP3, BST2, BTG1, BTG3, BTNL9, C12orf75, C1QA, C1QB, C1QC, C1R, C1S, C1orf162, C1orf21, C1orf54, C2CD4B, C3, C5AR1, C7, CACYBP, CALD1, CAMK2N1, CAPG, CAV1, CCDC102B, CCDC146, CCDC50, CCDC80, CCDC88A, CCL19, CCL2, CCL20, CCL22, CCL3, CCL4, CCL4L2, CCL5, CCN1, CCN2, CCND1, CCND2, CCR6, CCR7, CCRL2, CD14, CD160, CD163, CD1C, CD2, CD24, CD247, CD27, CD300E, CD34, CD36, CD37, CD3D, CD3E, CD3G, CD40, CD44, CD52, CD53, CD55, CD68, CD69, CD7, CD74, CD79A, CD79B, CD82, CD83, CD8A, CD8B, CD9, CD93, CD96, CDC42BPA, CDC42EP3, CDC42SE1, CDKN1C, CEBPB, CFD, CFH, CFP, CHAF1A, CHMP1B, CHST12, CIITA, CKLF, CLDN4, CLEC10A, CLEC11A, CLEC12A, CLEC14A, CLEC2B, CLEC2D, CLEC4E, CLEC9A, CLIC3, CLU, CMBL, CMC1, CMTM6, CNDP2, CNN1, CNOT6L, COL12A1, COL18A1, COL1A1, COL1A2, COL3A1, COL4A1, COL4A2, COL5A2, COL6A2, COL6A3, COL8A1, CORO1A, CORO1B, COTL1, COX4I2, COXFA4L2, CPA3, CPE, CPNE3, CPVL, CPXM2, CREM, CRIM1, CRIP1, CRIP2, CRISPLD2, CRTAM, CRYAB, CSF3R, CSRP1, CSRP2, CST3, CST7, CSTA, CTLA4, CTNNAL1, CTNNBL1, CTSB, CTSC, CTSG, CTSS, CTSW, CTSZ, CTTNBP2NL, CXCL14, CXCL3, CXCL9, CXCR4, CXCR6, CYB5A, CYB5R3, CYBA, CYGB, CYP1B1, CYRIA, CYTIP, DAPP1, DCN, DDIT4, DEFB1, DERL3, DKK3, DNAJB1, DNAJB6, DNASE1L3, DOK2, DSTN, DUSP2, DUSP23, DUSP4, DUSP5, DUSP6, EBI3, ECE1, ECSCR, EDNRA, EDNRB, EEF1B2, EFEMP1, EFHD2, EFNB2, EGFL7, EGLN3, EHD1, ELF1, ELF3, EMCN, EMILIN1, EML4, ENG, ENO1, ENPP2, EPAS1, EREG, ESAM, ESM1, ETS2, ETV3, EVL, EZR, F2R, FABP4, FABP7, FADS1, FAM107A, FAM167B, FAM177A1, FBLN2, FBLN5, FCGR2A, FCGR2B, FCGR3A, FCN1, FCN3, FGFBP2, FGL2, FILIP1, FILIP1L, FKBP11, FKBP1A, FLNA, FLNB, FLT1, FMNL1, FN1, FNBP1, FOS, FOSB, FOXP1, FOXP3, FPR1, FRZB, FSCN1, FTH1, FTL, FXYD2, FYN, FYTTD1, G3BP2, GABARAPL2, GADD45B, GALC, GARRE1, GATA2, GBP2, GCA, GFOD1, GGA2, GGT5, GIMAP1, GJA1, GJA4, GJA5, GJC1, GK, GLUL, GMFG, GMNN, GNA15, GNAQ, GNG11, GNG2, GNLY, GPC3, GPM6A, GPNMB, GPR137B, GPR157, GPR171, GPR183, GPR65, GPX3, GRN, GRSF1, GSN, GSTA1, GUK1, GYG1, GZMA, GZMB, GZMH, GZMK, GZMM, H3-3A, H3-3B, HAVCR2, HCK, HCST, HDC, HERPUD1, HES4, HIGD1B, HLA-DMA, HLA-DMB, HLA-DOB, HLA-DPA1, HLA-DPB1, HLA-DQA1, HLA-DQA2, HLA-DQB1, HLA-DRA, HLA-DRB1, HLA-DRB5, HMGA1, HMGB2, HOPX, HPGD, HPGDS, HSH2D, HSP90AA1, HSP90B1, HSPA1A, HSPA6, HSPA8, HSPD1, HSPE1, HSPG2, HSPH1, HTRA1, HYAL2, ICAM3, ICOS, ID1, ID3, ID4, IDO1, IER3, IFI27, IFI30, IFI6, IFIT3, IFITM1, IFITM2, IFNG, IGFBP2, IGFBP3, IGFBP5, IGFBP7, IL13, IL1B, IL1R1, IL1R2, IL1RN, IL2RA, IL2RB, IL2RG, IL32, IL33, IL33R, IL3RA, IL4I1, IL6ST, IL7R, IMPA2, INHBA, INPP4A, INSR, IRAK3, IRF2BP2, IRF4, IRF7, IRF8, ISG15, ISG20, ISYNA1, ITGA4, ITGB2, ITM2A, ITM2C, JAG1, JAM2, JUNB, JUND, KCNJ8, KDR, KIT, KLF2, KLRB1, KLRC1, KLRC2, KLRD1, KLRF1, KLRG1, KPNA2, KRT18, KRT8, KRT81, KRT86, KYNU, LAG3, LAIR2, LAMB2, LAMP3, LAPTM5, LAYN, LCK, LCP1, LDB2, LEF1, LEO1, LEPROTL1, LGALS2, LGMN, LIF, LILRA4, LILRA5, LILRB2, LILRB4, LIMA1, LIMD2, LIMS1, LIPA, LMCD1, LMNA, LMO4, LRATD1, LSP1, LST1, LTB, LTBP1, LTBP4, LTC4S, LUM, LY75, LY9, LYAR, LYN, LYPD2, LYST, LYZ, MACROH2A1, MAFB, MALL, MALT1, MAP1B, MAP4, MARCKS, MARCKSL1, MATK, MCAM, MECOM, METRNL, MFGE8, MGST1, MIF, MMP11, MNDA, MPEG1, MS4A1, MS4A2, MS4A4A, MS4A6A, MS4A7, MSR1, MT1X, MXD1, MYADM, MYBL1, MYBL2, MYH11, MYL9, MYLIP, MYLK, MYO1B, MYO1F, MYO1G, MYOM2, N4BP2L1, NAA10, NAAA, NAMPT, NAP1L1, NAT8, NCCRP1, NCF1, NCOA7, NCR3, NDRG1, NDRG2, NEK8, NES, NFKB1, NFKBIA, NFKBID, NFKBIZ, NGF, NHERF2, NIBAN1, NINJ1, NKG7, NLRP3, NNMT, NOPCHAP1, NOTCH3, NOTCH4, NPC2, NR2F2, NR3C1, NR4A2, NR4A3, NRGN, NRP2, NTN4, NTS, NUAK1, NUB1, NUPR1, OCIAD2, ODF2L, OGFRL1, OLR1, ORAI1, OSM, PABPC1, PALLD, PCOLCE, PDCD4, PDE4D, PDGFD, PDGFRB, PDLIM1, PDZD2, PDZK1, PDZK1IP1, PEBP1, PECAM1, PFKP, PFN1, PGAP1, PGF, PIK3IP1, PIK3R1, PILRA, PIM2, PKIB, PLAC8, PLAC9, PLAT, PLAU, PLAUR, PLD4, PLEK, PLEKHO1, PLLP, PLN, PLVAP, PLXDC1, PMAIP1, PMEPA1, PMP22, PNPLA8, PODXL, POLB, POMP, POSTN, PPA1, PPIC, PPIF, PPP1R14A, PPP1R14B, PPP1R2, PPP2R5C, PRCP, PRDX1, PRELP, PRF1, PRKCB, PRKG1, PRNP, PROCR, PRSS23, PSAP, PSME2, PTCRA, PTEN, PTGDS, PTGER4, PTGS1, PTGS2, PTK2, PTMS, PTN, PTP4A3, PTPN1, PTPN12, PTPN22, PTPN6, PTPN7, PTPRB, PTPRC, PTPRE, PTX3, PYCARD, PYHIN1, RAB11FIP1, RAB8B, RAB9A, RAC2, RALA, RAMP2, RAMP3, RANBP2, RARRES2, RASD1, RASGRP1, RBM38, RBP7, REN, RGS1, RGS13, RGS16, RGS2, RGS3, RGS5, RHOB, RHOH, RILPL2, RND1, RNF125, RNF144B, RNF19A, RORA, RPL32, RPLP2, RPS10, RPS12, RPS15A, RPS17, RPS27, RPS29, RPS3, RPS6, RPSA, RRAD, RSPO3, RTKN2, RUNX3, S100A1, S100A10, S100A12, S100A13, S100A4, S100A6, S100A8, S100A9, S100B, S1PR3, S1PR4, S1PR5, SAMSN1, SAT1, SATB1, SCARB1, SCGB3A1, SCT, SDC2, SDCBP, SDS, SEC11C, SEC14L1, SEC61B, SEL1L3, SELE, SELL, SELP, SEMA3G, SEMA7A, SERPINA1, SERPINB1, SERPINB2, SERPINE1, SERPINF1, SERPING1, SERPINI1, SH2B3, SH2D1A, SH2D2A, SH3BGRL3, SIPA1L2, SLA, SLA2, SLC11A1, SLC15A4, SLC17A3, SLC18A2, SLC20A1, SLC2A3, SLC2A6, SLC3A1, SLC43A2, SLC45A4, SLC7A5, SLCO2A1, SLIT3, SMAP2, SMCHD1, SMPD3, SMYD3, SNCG, SNX3, SOCS2, SOD3, SOX17, SOX4, SPARC, SPARCL1, SPCS1, SPIB, SPINT2, SPOCK2, SPON2, SPP1, SPRY1, SPTBN1, SRGN, SRP14, SSR4, SSTR2, ST8SIA4, STAB1, STAT1, STAT4, STK17A, STK17B, STK4, STX11, STXBP2, SULF1, SULF2, SWAP70, SYNGR2, SYNPO, SYTL3, TACSTD2, TAGLN, TAMALIN, TBC1D4, TBX2, TCEA3, TCF4, TCL1A, TFF3, TGFB1, TGFB1I1, TGFBR2, TGFBR3, TGM2, THAP2, THBD, THBS1, THBS2, THSD7A, TIGIT, TIMP1, TIMP3, TINAGL1, TKT, TMEM176A, TMEM176B, TMEM204, TMEM88, TMIGD2, TMTC1, TNF, TNFAIP2, TNFAIP3, TNFAIP6, TNFRSF12A, TNFRSF13C, TNFRSF18, TNFRSF1B, TNFRSF4, TNFRSF9, TNFSF10, TNFSF13B, TPI1, TPM2, TPPP3, TPSAB1, TPSB2, TRAF4, TRAT1, TREM1, TREM2, TSC22D3, TSHZ2, TSPAN13, TSPO, TSPYL2, TTC39C, TUBA1A, TUBA4A, TXN, TXNIP, TYROBP, UBA2, UBE2J1, UCP2, UGCG, UGP2, UGT2B7, UTRN, VAMP5, VASH2, VASP, VCAN, VEGFA, VEGFC, VMO1, VOPP1, VPREB3, VPS37B, VSIG4, VWA1, VWA5A, VWF, WARS1, WDFY4, WFDC1, WIPF1, WTAP, XBP1, XCL1, XCL2, YPEL5, ZC3HAV1, ZEB2, ZFP36L2, ZNF331, ZNF683

Column: 41588_2024_1662_MOESM4_ESM.xlsx-Table_S8-Supplementary_Table_8_Gene_list_used_in_NTP_classification; 41588_2024_1662_MOESM6_ESM.xlsx-Fig_2a-Unnamed_0
Genes (843): A1CF, ABCA8, ABCC6, ABCG2, ABTB3, ACADL, ACAN, ACE2, ACSM2A, ACSM2B, ACTC1, ACTG2, ACTN1, ACTN2, ADAM12, ADAM19, ADAMDEC1, ADAMTS14, ADAMTS16, ADAMTS2, ADAMTSL1, ADAMTSL2, ADCY1, ADCY5, ADD2, ADGRG2, ADGRL3, ADH1B, ADH6, ADRA2A, ADRA2B, ADSS1, AGMAT, AGTR1, AGXT2, AHNAK2, AKAP5, ALDH1L1, ALDH1L2, ALDH6A1, ALDH8A1, ALDOB, ALOX5, ALPL, AMIGO2, AMN, AMZ1, ANGPT1, ANGPTL1, ANGPTL3, ANKRD22, ANKS4B, ANLN, ANXA13, AOC1, AOC3, APBB1IP, APCDD1L, APLNR, APLP1, APOB, APOBEC3G, APOC1, APOD, APOE, APOL1, APOLD1, APOM, AQP1, AQP7, AQP9, ARL4C, ART4, ASPA, ASPG, ASPN, ATF3, ATP1A2, ATP2B2, ATP8A2, ATP8B3, ATRNL1, AVPR1A, AVPR1B, B3GALT5, B3GNT4, B4GALNT4, BACE2, BAIAP2L1, BASP1, BBOX1, BCAT1, BDNF, BHMT, BIRC3, BMP1, BMP5, BMPR1B, BTNL9, C11orf96, C14orf132, C1QL1, C1QTNF1, C1R, C1S, C1orf210, C3, C5orf46, C6orf141, C7, CA4, CABP1, CACNA1H, CACNB3, CALHM6, CARD11, CARD14, CASKIN2, CAVIN2, CCDC3, CCDC80, CCDC91, CCL21, CCL5, CCN1, CCN2, CCN5, CCR5, CD2, CD200R1, CD244, CD27, CD276, CD300LG, CD36, CD38, CD3D, CD3E, CD3G, CD44, CD70, CD74, CD82, CD8A, CD8B, CD96, CDCP1, CDH3, CDH6, CDHR2, CDKN1C, CEBPB, CERCAM, CERKL, CES1, CES3, CFAP47, CFI, CGN, CHI3L2, CHIT1, CHRDL2, CHRM3, CHST1, CIB4, CLCN5, CLDN10, CLEC12A, CLEC18A, CLEC18B, CLEC18C, CLEC3B, CLMB, CLMP, CLSTN2, CLTRN, CLVS2, CMBL, CNN1, CNR1, CNTN1, COL10A1, COL12A1, COL13A1, COL14A1, COL16A1, COL1A1, COL1A2, COL22A1, COL23A1, COL24A1, COL25A1, COL3A1, COL5A1, COL5A2, COL6A1, COL6A2, COL6A3, COL7A1, CORO2B, CP, CPA4, CPNE7, CPXM1, CREB3L1, CREB3L3, CRHBP, CRTAM, CSDC2, CSRNP1, CTHRC1, CTSE, CTSW, CUBN, CXCL10, CXCL11, CXCL12, CXCL13, CXCL14, CXCL9, CYP2C9, CYP2J2, CYP4A11, CYP4A22, CYP4F3, CYP8B1, CYS1, DACT1, DACT3, DBN1, DCBLD2, DCN, DDC, DDIT4, DEFB1, DES, DIO2, DIRAS2, DKK2, DLL1, DNAJB13, DNASE1L3, DNER, DOC2A, DOC2B, DPEP1, DPT, DPYSL3, ECM1, ECRG4, EDNRB, EFEMP1, EFHD1, EFNA5, EGR1, EGR3, EHHADH, ELFN2, ELL2, ELN, EMCN, EMILIN1, EMP1, EMX2, ENAM, ENTPD2, EOMES, EPHA10, EPHA6, EPHA7, EPHB4, ERICH5, ESPN, EVI2B, F2, F2RL3, F3, FABP4, FAM107A, FAM110D, FAM135B, FAM167A, FAM20A, FAM78B, FAP, FASLG, FBLN1, FBLN2, FBLN5, FBP1, FBXL16, FCAMR, FCGR3A, FCN3, FCRL3, FGA, FGB, FGF7, FGG, FHL2, FHL3, FKBP10, FLRT2, FMO1, FMO3, FMOD, FN1, FNDC1, FOS, FOSB, FRAS1, FREM1, FREM2, FRMD3, FSCN1, FTCD, FUT6, FXYD6, FYB1, G0S2, G6PC1, GABRB3, GAD1, GALNT16, GALNT17, GALNT2, GAREM1, GAS1, GAS6, GATM, GBP1, GBP5, GDA, GDF6, GFPT2, GGT5, GHR, GIPC2, GJA5, GJB1, GLDC, GLT8D2, GLYAT, GLYATL1, GPAT3, GPC1, GPR15LG, GPR173, GPR174, GPR65, GPRC5A, GPX3, GRAMD1B, GREM1, GRIK3, GRIK4, GRIN2D, GSTA1, GSTA2, GXYLT2, GZMA, GZMK, HAO2, HHLA2, HIC1, HKDC1, HLA-DOA, HLA-DOB, HLA-DPA1, HLA-DQA2, HLA-G, HMCN2, HMGA2, HMGCS2, HNF4A, HOXB9, HOXD10, HOXD11, HRH2, HSD11B2, HSPA12B, HSPB6, HSPB7, HTR2B, HTRA1, HTRA3, HYDIN, IBSP, ICOS, ID1, IGDCC4, IGF2, IGF2BP2, IGF2BP3, IGFBP1, IGFBP2, IGFBP5, IGFN1, IGSF10, IKZF3, IL17RB, IL1R2, IL20RB, IL22RA1, IL2RA, IL2RG, IL33, IMPDH1, INHBA, INMT, INSYN2B, IQSEC3, IRF4, IRS2, ISLR, ITGA11, ITGA5, ITGA7, ITGB4, ITGB6, ITGBL1, ITPKA, JAK3, JAM2, JDP2, JPH2, JPH4, JUNB, JUND, KANK3, KCND1, KCNJ15, KCNJ3, KCNQ3, KCNS3, KDELR3, KHK, KIF18B, KIF26B, KIF2A, KL, KLF2, KLF4, KLHDC7A, KLHDC8A, KMO, KNDC1, KRT17, KRT19, KRT80, KSR2, L1CAM, LACTB2, LAG3, LAMA2, LAMB1, LAMB3, LARGE2, LAX1, LBP, LDB3, LDLR, LEF1, LGALS1, LGALS2, LGI2, LIF, LILRB4, LIMS2, LIN7A, LIPE, LMO3, LMOD1, LOXL1, LOXL2, LRP2, LRRC15, LRRC19, LRRC3, LRRC8E, LRRN4, LTBP1, LTBP2, LTBP4, LTF, LUM, LYPD1, MAL2, MAMDC2, MAOA, MAP3K15, MAP7, MAPT, MASP1, MCOLN2, MDK, MELTF, MEST, MEX3B, MFAP4, MFAP5, MGAM, MGP, MGST1, MICAL2, MIOX, MLLT11, MLPH, MMP11, MMP16, MMP17, MMP19, MMP2, MMP9, MOCOS, MPPED2, MRC1, MRC2, MRGPRF, MT1X, MT2A, MTTP, MUC12, MXRA5, MXRA8, MYBL2, MYH14, MYOCD, MYRFL, N4BP3, NALCN, NAT8, NAV1, NAV3, NCF1, NCR3LG1, NEFL, NFASC, NFKBIZ, NHERF2, NHSL2, NKD1, NOD2, NPEPL1, NPR3, NPTX2, NPY1R, NR4A1, NR4A2, NR4A3, NT5DC2, NTRK2, NTRK3, NUGGC, NYNRIN, OGN, OLFML2B, OLFML3, OLR1, OPCML, P4HA3, PAIP2B, PAK3, PANK1, PCBP3, PCDH7, PCDH9, PCK1, PDCD1, PDE2A, PDGFD, PDGFRA, PDLIM7, PDPN, PDZK1, PEG10, PEG3, PHYHIPL, PI16, PIK3AP1, PKHD1, PKLR, PKNOX2, PKP1, PKP3, PLA2G2D, PLAAT4, PLAT, PLAU, PLAUR, PLCXD3, PLEKHG4B, PLG, PLIN3, PLOD2, PLP2, PLPP2, PLPPR4, PLTP, PLXDC1, PLXNA4, PLXNB3, PODN, PODNL1, POSTN, PPP1R14A, PPP1R1A, PPP2R2C, PRAME, PRDM16, PRELP, PREX2, PRIMA1, PSAT1, PSD3, PTER, PTGER3, PTGIS, PTH1R, PTH2R, PTHLH, PTPN22, PTPN7, PTPRB, PTPRH, PTPRN, PXDN, PYCR1, PYHIN1, QSOX1, RAB27B, RAB3B, RAB3IP, RAB42, RAB6B, RAMP3, RARRES1, RERGL, RFLNA, RGMA, RGS16, RGS17, RGS5, RHEX, RIN1, RNASE1, ROS1, RTL1, RUNX1, RUNX2, RYR2, S100A1, SAA1, SAA2, SCG2, SCGN, SCN4B, SCNN1G, SCUBE1, SCUBE3, SDK2, SELE, SEMA3C, SEMA3D, SEMA3G, SEMA4B, SERPINA5, SERPINA6, SERPINE1, SERPINF1, SERPINH1, SFRP1, SGCD, SHISA3, SHISAL1, SIGLEC8, SIRPB1, SIRPG, SIT1, SLAMF6, SLAMF7, SLC10A2, SLC12A8, SLC13A1, SLC16A12, SLC16A9, SLC17A1, SLC17A3, SLC17A4, SLC17A9, SLC18A3, SLC22A11, SLC22A12, SLC22A2, SLC22A24, SLC22A6, SLC23A1, SLC25A48, SLC26A9, SLC27A2, SLC28A1, SLC2A1, SLC2A2, SLC35F3, SLC38A5, SLC39A5, SLC3A1, SLC47A1, SLC4A3, SLC51A, SLC5A1, SLC5A10, SLC5A12, SLC5A8, SLC6A12, SLC6A13, SLC6A17, SLC6A18, SLC6A19, SLC6A3, SLC7A5, SLCO2A1, SLCO4C1, SLFN12L, SLIT2, SLIT3, SLITRK2, SLPI, SMIM24, SMOC1, SMOC2, SMTNL2, SNED1, SOCS2, SOCS3, SOD2, SORCS2, SOX11, SP140, SPAG17, SPEG, SPHK1, SPINK1, SPINK13, SPOCD1, SPOCK1, SPON1, SPON2, SPRED3, SPSB1, SPTB, SPTBN2, SRPX, SRPX2, SSC5D, STAT1, STEAP3, STEAP4, STK32B, STK33, STRIP2, STUM, SULT1C4, SUSD5, SVEP1, SYBU, SYNPO2, SYT12, SYT9, TACR1, TAGLN, TAL1, TAMALIN, TBX15, TCF21, TCIM, TEK, TENM3, TEX11, TFAP2A, TFPI2, TGFBI, THBD, THBS2, THEMIS, THSD4, TIGIT, TIMP1, TIMP3, TINAG, TLE2, TLL1, TLR8, TMEM119, TMEM125, TMEM132A, TMEM174, TMEM178B, TMEM38B, TMEM72, TMEM88, TMTC1, TNC, TNFRSF9, TNFSF14, TNNT1, TNR, TNXB, TOX, TPM2, TPPP, TRAM2, TRHDE, TRIB3, TRIM10, TRIM15, TRIM46, TRNP1, TRPM3, TSKU, TSPAN1, UBD, UCHL1, UGT2A3, UPB1, VCAM1, VGLL3, VIL1, VIPR1, WDR72, WDR86, WNT5A, XCR1, ZBTB7C, ZDHHC11B, ZFHX4, ZNF365, ZNF385B, ZNF423, ZNF469, ZNF703, ZNF711, ZPLD1
